Paper: PMC12580595
Gene lists read by software from the paper's tables and supplementary files (Rummagene). Names were converted to human gene symbols, whatever the organism studied; row order is not kept.

Column: Supplementary_file_1.docx-2-target
Genes (26): ACACA, ADAM10, APEX1, BLM, C5AR1, CDK1, CLK2, CLK4, CNR2, CSNK2B, CTSD, CYP3A4, DUSP3, FPR1, FPR2, GPR55, ITGB1, KDM1A, NFKB1, NR3C2, NTRK3, PIK3R1, PRKCD, TLR4, TOP2A, TRIM24

Column: Supplementary_file_1.docx-2-target_1
Genes (28): AR, CACNA1B, CACNA1H, CDK4, CDK5, CYSLTR2, DRD1, FBP1, FCGRT, GPBAR1, HDAC2, HDAC5, HIF1A, KLF5, METAP2, NR1I2, PDE3A, PIK3CA, PRCP, PSMB1, PTGS1, QRFPR, RXFP1, S1PR5, SAE1, SCN2A, SCN3A, TFPI

Column: Supplementary_file_1.docx-2-target_2
Genes (28): ACACB, AHCY, CDC25C, CFTR, DRD2, FLT1, GRIN1, HDAC4, HDAC7, HSD11B2, HSD17B10, ITK, MC4R, NOS2, NOS3, NR4A1, PDGFRA, PIK3CB, PLA2G2A, PRKCB, PTPN2, RAF1, RORB, RXRB, SLC9A1, TLR8, TNK1, ZAP70

Column: Supplementary_file_1.docx-2-target_3
Genes (27): AKR1C3, AURKB, CCR1, CDK2, CHRM4, CHRM5, DRD3, EPHB2, GRB2, HDAC10, HDAC11, HDAC9, HSP90AB1, KEAP1, LDHB, MAP3K5, NTSR2, PIK3CD, PSMB9, PTK2B, SCD, SERPINE1, TACR2, TBXA2R, TDP1, VDR, WDR5

Column: Supplementary_file_1.docx-3-target
Genes (32): APEX1, AURKB, C5AR1, CACNA1B, CDK5, CFTR, CLK4, CNR2, CSNK2B, CTSD, DUSP3, F13A1, FKBP1A, FPR1, GPR55, HDAC10, HDAC2, HSD17B10, KDM1A, KEAP1, KLF5, NFKB1, NR1I2, NR3C2, NTRK3, OPRD1, OPRM1, PRKCD, RORB, TFPI, TOP2A, TRIM24

Column: Supplementary_file_1.docx-3-target_1
Genes (32): ACACB, ADAM10, AHCY, AR, CDK1, F7, FCGRT, FPR2, GLRA1, HDAC4, ICMT, IDO1, ITK, MAP2K2, METAP2, MMP9, NR4A1, PDE3A, PDGFRA, PIK3CD, PIK3R1, PIN1, PRKCA, PRKCB, PSMB1, PTGS1, ROCK1, SCD, STAT3, STING1, TLR4, VDR

Column: Supplementary_file_1.docx-3-target_2
Genes (32): ABCC1, ACACA, APLNR, CACNA1H, CDC25C, CYP3A4, DCUN1D1, DHODH, DPP9, GABRA1, HDAC11, HTR7, KCNA5, LDHB, LNPEP, MARK3, MC4R, MMP8, NOTUM, NT5E, P2RX7, PDE11A, PIK3CB, PRKCQ, PSMB9, PTPN2, S1PR5, SCN2A, SCN3A, SLC9A1, TDP2, ZAP70

Column: Supplementary_file_1.docx-3-target_3
Genes (27): ANPEP, BRDT, CCR1, CHUK, CYSLTR2, DUT, GCK, GRIN1, GUSB, HCAR2, HDAC8, HRH3, HSD11B2, HSP90AA1, MMP1, OPRK1, PIK3CG, PROC, PRSS1, SLC40A1, SLC6A4, SLC6A5, STK3, TACR2, TERT, TNK1, USP7

Column: Supplementary_file_1.docx-4-target
Genes (33): ACACA, ADAM10, AKR1C3, APEX1, AURKB, C5AR1, CFTR, CLK4, CTSD, CTSL, CYP3A4, DUSP3, F2, FBP1, FPR1, FPR2, GLRA1, GPR55, GRIN1, HDAC10, HDAC2, HIF1A, IDO1, KDM1A, KLF5, NFKB1, NR3C2, NTRK3, PTGS1, SLC6A5, TDP1, TMPRSS6, TRIM24

Column: Supplementary_file_1.docx-4-target_1
Genes (33): ADRB1, BCHE, CACNA1B, CCNE1, CCR1, CDC25C, CDK1, CNR2, CSNK2B, ITGB1, ITGB3, ITK, MC4R, MTOR, NOTUM, P2RY12, PIK3CB, PIK3CG, PIK3R1, PLG, PRCP, RORB, RXFP1, S1PR5, SCD, SCN2A, SCN3A, SLC6A3, STAT3, TFPI, TLR4, TOP2A, WDR5

Column: Supplementary_file_1.docx-4-target_2
Genes (33): ABCC1, ACACB, ADORA1, AOC3, APLNR, AR, BCL6, CACNA1H, CDK5, CHUK, F7, FKBP1A, GBA1, HDAC4, METAP2, MMP7, NR1I2, NTSR2, OPRD1, P2RX7, PDPK1, PIK3CA, PIK3CD, PROC, PSMB9, PTGER1, PTGER2, PTPN2, QRFPR, RPS6KA1, SPHK1, ULK3, ZAP70

Column: Supplementary_file_1.docx-4-target_3
Genes (31): AHCY, ANPEP, BLM, CASP6, CCR2, CLK1, CTSB, CYSLTR2, DCUN1D1, EP300, FER, HSD17B10, LNPEP, MAP3K14, MCHR1, NAMPT, NR4A1, NT5E, OPRK1, P2RY2, PDE3A, PDGFRA, PRKCD, RPS6KA6, SERPINE1, SLC9A1, ST14, STK3, TDP2, THRA, TNK1

Column: Supplementary_file_1.docx-5-target
Genes (35): ACACA, ADAM10, APEX1, AURKB, C5AR1, CACNA1B, CCR1, CFTR, CLK4, CNR2, CTSD, CTSL, CYP3A4, DUSP3, F2, FBP1, FPR1, FPR2, GLRA1, GPR55, GRIN1, HDAC10, HDAC2, HIF1A, KDM1A, MC4R, NFKB1, NR3C2, OPRD1, PIK3CB, PTGS1, STAT3, TDP1, TMPRSS6, TRIM24

Column: Supplementary_file_1.docx-5-target_1
Genes (35): ADORA1, CA1, CDC25C, CDK1, CDK5, CSNK2B, F7, FKBP1A, HDAC4, HSP90AB1, IDO1, ITGB1, ITK, KLF5, MTOR, NOTUM, NTRK3, P2RY12, PDE3A, PIK3CA, PIK3CD, PIK3CG, PIK3R1, PRCP, PSMB9, RXFP1, S1PR5, SCD, SCN2A, SCN3A, SLC6A3, SLC6A5, TFPI, TLR4, TOP2A

Column: Supplementary_file_1.docx-5-target_2
Genes (35): ACACB, ADRB1, AKR1C3, APLNR, BCL6, CACNA1H, CASP6, CCNE1, CLK1, DCUN1D1, HDAC1, ITGB3, MAP2K2, METAP2, NR4A1, NT5E, NTSR2, OPRK1, P2RX7, PDGFRA, PDPK1, PLG, PRKCA, PRKCD, PROC, PTGER2, PTPN2, QRFPR, RORB, RPS6KA1, RPS6KA6, SERPINE1, THRA, WDR5, ZAP70

Column: Supplementary_file_1.docx-5-target_3
Genes (33): ABCB1, ABCC1, ADAM17, AKT3, ANPEP, AOC3, AR, CCR2, CHUK, CTSB, CXCR4, CYSLTR2, DPP7, DRD3, FCGRT, FER, HCAR2, HDAC11, LNPEP, LTA4H, MAP3K14, MMP7, NR1I2, P2RY2, PSMB1, PTGER1, RORC, SAE1, SLC9A1, SPHK1, ST14, TNK1, TYRO3

Column: Supplementary_file_1.docx-6-target
Genes (31): ADAM10, ADORA1, AKR1C3, APEX1, AR, AURKB, CLK4, CNR2, CTSD, ESR2, FPR1, FPR2, GLRA1, GPR55, GRIN1, HDAC8, HTR2C, ITK, KCNH2, KDM1A, KLF5, MTOR, NFKB1, NR3C2, NTRK3, PRKCD, PSMB2, PTGS1, STAT3, TOP2A, TRIM24

Column: Supplementary_file_1.docx-6-target_1
Genes (31): ABCC1, ACACA, ADORA2B, ANPEP, APH1A, C5AR1, CACNA1B, CACNA1H, CCNE1, CFTR, CHRNB4, CLK2, DCUN1D1, DHFR, HDAC2, HSD11B2, HTR7, KIF11, NFE2L2, NTSR2, OPRK1, PRCP, PROC, PSMB1, PTPN2, S1PR5, SCN3A, SLC6A3, SLC6A5, TMPRSS6, VDR

Column: Supplementary_file_1.docx-6-target_2
Genes (31): AAK1, ACACB, CAMK2D, CCR1, CDC25C, CDK7, CHRM4, CHRM5, CLK1, CTSB, CTSK, CTSL, CYSLTR2, DPP9, GBA1, GHSR, HDAC10, MARK3, METAP2, NOS3, NR1I2, PDE3B, PDGFRB, PIK3CD, PRKCA, RPS6KA1, SCD, SCN2A, SLC9A1, SPHK1, TDO2

Column: Supplementary_file_1.docx-6-target_3
Genes (28): BMP2K, CASP8, CBX4, CDK2, CDK5, ERAP1, EZH2, GSTP1, HSD17B10, HTR2A, IDO1, LDHA, MMP1, MMP8, NTRK1, P2RX7, P2RY6, PAK4, PIK3CB, PIK3R1, PSMB5, PSMB9, QRFPR, RXFP1, S1PR2, SLC2A1, SLC40A1, TLR4

Column: Supplementary_file_1.docx-7-target
Genes (23): ADAM10, APEX1, BLM, CDC25B, CLK4, CTSD, FPR2, GPR55, HSP90AB1, KDM1A, NFKB1, NR3C2, NTRK3, PIK3R1, PTGS1, PTPN1, PTPN2, SCN2A, SCN3A, STAT3, TERT, TOP2A, TRIM24

Column: Supplementary_file_1.docx-7-target_1
Genes (23): AR, ATG4B, AURKB, C5AR1, CDK5, CHRM1, CSNK2B, CYP3A4, CYSLTR2, DPP9, GLRA1, GRIN1, ITK, KLF5, MTOR, NTSR2, PDGFRA, PSMB1, SLC6A5, SLC9A1, TACR2, TLR4, TLR8

Column: Supplementary_file_1.docx-7-target_2
Genes (23): ACACA, ACACB, ADORA1, AKR1C3, CACNA1B, CACNA1H, CBX4, CHRM4, CHRM5, DPP8, F11, F13A1, FPR1, HDAC11, HDAC7, IDO1, NTRK1, PDE3A, PSMB9, S1PR5, SLC1A3, SLC40A1, WDR5

Column: Supplementary_file_1.docx-7-target_3
Genes (20): ABCB1, ANPEP, CDC25C, CFTR, CNR2, GPR6, GRIA2, KIF11, MMP1, NR2E3, NR4A1, P2RX7, PRCP, PRKACA, PROC, PTK2B, RORB, RPS6KA1, S1PR2, SOAT1

Column: Supplementary_file_1.docx-8-target
Genes (31): AAK1, ALOX12, APEX1, CLK4, CSNK2B, CTSD, DUSP3, ERN1, ESR2, F13A1, FFAR4, GLO1, GLRA1, GPBAR1, HSD17B10, KLF5, MAOA, NR1I2, PTPN11, RPS6KA1, RPS6KA3, RPS6KA6, SLC6A5, TBK1, TDP1, THRA, TOP2A, TRIM24, TTR, XDH, YES1

Column: Supplementary_file_1.docx-8-target_1
Genes (31): ACVR1B, AKR1C1, AVPR1B, BMP2K, CAMKK2, CAPN1, CDC25B, CDK2, CDK5, CFTR, CXCR4, EGLN1, FCGRT, GBA2, GRIA2, GRK5, HDAC2, HDAC8, LDHB, LGALS3, MELK, METAP2, NQO2, NR4A1, NTRK3, PDE11A, PIN1, PRCP, PSMB1, RORB, STAT1

Column: Supplementary_file_1.docx-8-target_2
Genes (31): ACACA, AKR1C2, CBX4, CDC25C, CHKA, CHRNB4, ERAP1, GPR17, GSK3B, GUSB, HPGD, MAP2K2, MAP3K11, MAPKAPK2, MINK1, MTOR, NLK, NOS2, NPC1, NR3C2, NTSR2, P2RX4, PDE3A, PIK3R1, PRKCZ, PTGER1, QRFPR, STK3, TBXA2R, TNIK, ZAP70

Column: Supplementary_file_1.docx-8-target_3
Genes (28): ADRB1, AKR1B1, CACNA1B, CDK1, CHRM5, DCUN1D1, DRD2, GLS, GRIN1, IMPDH2, KDM4A, MAPK3, MC5R, MIF, MME, NFKB1, PDE3B, PLAT, S1PR4, SCD, SCN3A, SERPINE1, SLC1A1, SLC1A2, SLC2A1, TFPI, TYRO3, ULK3

Column: Supplementary_file_1.docx-9-target
Genes (27): AHCY, CA3, CES1, CTSD, DPP8, DPP9, ERAP2, FPR1, FPR2, GGPS1, GPR35, KLF5, NFE2L2, NFKB1, NR1I2, PIK3R1, PPARA, PTGS1, PTGS2, S1PR2, S1PR3, S1PR5, SLC6A5, TDP1, TLR4, TOP1, TRIM24

Column: Supplementary_file_1.docx-9-target_1
Genes (27): ADAM10, ANPEP, APEX1, CAPN1, CDK1, CDK5, CHRNB4, CLK4, CSNK2B, CYP3A4, EPHX1, FLT1, GLRA1, GRIN1, HTR2C, NOS2, NQO2, NR2E3, NR4A1, PIK3CD, PIN1, PRKCA, RORB, RXFP1, SCN3A, SCN4A, TOP2A

Column: Supplementary_file_1.docx-9-target_2
Genes (27): ABCC1, ALOX5, AURKB, C5AR1, CPT2, CYP2A6, CYSLTR2, DCTPP1, FGR, GUSB, HSD17B10, KCNH2, KCNK9, KDM1A, MAP2K2, NTRK3, NTSR2, P2RY12, PDGFRB, PIK3CA, PIK3CB, PRKCD, PSMB9, PTPN1, PTPN2, SCN2A, SLC40A1

Column: Supplementary_file_1.docx-9-target_3
Genes (26): AOC3, CACNA1C, CES2, DCUN1D1, GPBAR1, GPR17, GRK5, KAT6A, KDR, KEAP1, KIF11, KLK7, METAP2, NAMPT, NR3C2, PDE3B, PDGFRA, PIK3CG, PLA2G2A, PSMB1, PTGER1, RPS6KA5, SLC2A1, SLC9A1, STAT1, TAOK3

Column: Supplementary_file_1.docx-10-target
Genes (27): ACVRL1, ALOX12, APEX1, C5AR1, CDK1, CLK4, CTSD, DRD1, DUSP3, GLRA1, HDAC2, HDAC8, HSD17B10, IDO1, KLF5, MAOA, NFKB1, NTRK3, PDE3A, PSMB1, RORB, SLC2A1, SLC6A5, THRA, TOP2A, TRIM24, XDH

Column: Supplementary_file_1.docx-10-target_1
Genes (27): ADRB1, AXL, CCR1, CDC25B, CDC25C, CDK5, CFTR, CSNK2B, DRD2, EGLN1, ERN1, FPR1, GCK, GLS, GPBAR1, KCNA5, KDM1A, KEAP1, LDHB, PDGFRA, PLA2G2A, PSMB2, S1PR5, SCD, TDP1, TFPI, TTR

Column: Supplementary_file_1.docx-10-target_2
Genes (27): ACACA, ADAM10, ALOX5, AVPR1B, CCNE1, CHUK, CYP3A4, DPP9, ENPP1, F13A1, GABRA1, GHSR, GPR55, GUSB, ITGB1, MAP3K11, MDM4, NFE2L2, NR3C2, PIK3R1, PIN1, PLAT, PTK2B, PTPN11, RET, SAE1, TNIK

Column: Supplementary_file_1.docx-10-target_3
Genes (24): ACACB, ALK, ANPEP, CHRM4, CXCR4, DCUN1D1, EIF2AK1, FGR, FKBP1A, HIF1A, HTR1A, IMPDH2, METAP2, MIF, MME, NAMPT, NOX1, NR1I2, PDGFRB, PRKCZ, QRFPR, SLC1A3, SLC9A1, TYRO3

Column: Supplementary_file_1.docx-11-target
Genes (20): ADAM10, APEX1, CACNA1B, CHRM4, CHRM5, CSNK2B, CTSD, CYP3A4, HIF1A, KCNH2, KDM1A, KLF5, MAOA, MAP2K2, NFKB1, PDGFRA, PSMB1, PTGS1, SERPINE1, TRIM24

Column: Supplementary_file_1.docx-11-target_1
Genes (20): ACACA, C5AR1, CAPN1, CDC25C, CDK5, CHRM1, CNR2, DUSP3, FPR2, GABRA1, NFE2L2, NR1I2, NTRK3, PRCP, PRSS1, PTPN2, RORB, SLC6A5, TOP2A, TRPA1

Column: Supplementary_file_1.docx-11-target_2
Genes (20): ADORA1, CHUK, CLK4, CNR1, FPR1, GRIN1, HDAC4, HDAC5, HRH3, ITK, NOS2, NR3C2, PRKCD, PSMB9, SAE1, SCN3A, SLC2A1, TACR2, TFPI, TLR4

Column: Supplementary_file_1.docx-11-target_3
Genes (20): AURKB, CFTR, CYSLTR2, DPP9, F13A1, GBA1, GRB2, GRK5, HSP90AB1, ITGB1, MARK4, MELK, NTSR2, RPS6KA1, S1PR5, SCN4A, STING1, STK3, TDP1, TGFBR2

Column: Supplementary_file_1.docx-12-target
Genes (35): ABCC1, ADAM10, ADORA1, APEX1, AR, AURKB, CFTR, CLK4, CNR2, CTSB, CTSD, DHFR, DPP9, ESR2, FPR1, FPR2, GLRA1, GPR55, GRIN1, ITK, KDM1A, KLF5, MARK3, NFKB1, NR3C2, NTRK3, OPRD1, OPRK1, PTGS1, S1PR2, STAT3, TDP1, TOP2A, TRIM24, VDR

Column: Supplementary_file_1.docx-12-target_1
Genes (35): AAK1, ACACA, ADORA2B, AKR1C3, BMP2K, C5AR1, CACNA1B, CDK7, CLK1, CTSK, DCUN1D1, GBA1, HDAC2, HSP90AB1, HTR2C, KIF11, MMP8, MTOR, NTSR2, PIK3CA, PIK3CB, PIK3CD, PRCP, PRKCA, PRKCD, PROC, PSMB2, PTK2B, S1PR3, S1PR5, SCN2A, SLC6A3, SLC6A5, TDO2, TMPRSS6

Column: Supplementary_file_1.docx-12-target_2
Genes (35): ACACB, ANPEP, CA3, CACNA1H, CCNE1, CCR1, CCR2, CHRNB4, CLK2, CYSLTR2, DUT, EZH2, F7, FKBP1A, HDAC10, HSD11B2, HTR7, IDO1, METAP2, MMP1, MMP2, NR1I2, PDE3B, PDGFRB, PSMB1, PTPN2, RORC, RPS6KA1, RXFP1, SCD, SCN3A, SLC40A1, SLC9A1, TLR4, UGT2B7

Column: Supplementary_file_1.docx-12-target_3
Genes (33): APH1A, BLM, CAMK2D, CASP8, CDK5, CHUK, CNR1, CTSL, ESR1, F11, FBP1, GCK, HDAC5, IDH1, LDHA, MMP7, NFE2L2, NR4A1, P2RY12, PDE7A, PDGFRA, PDPK1, PIK3R1, PRKCB, PSMB5, SCN4A, SLC2A1, SPHK1, TAOK1, TERT, TFPI, TYRO3, WDR5

Column: Supplementary_file_1.docx-13-target
Genes (24): AR, CCNE1, CDK1, CDK5, EPHX1, GABRA1, GPR17, GPR35, GPR55, GRIN1, KEAP1, KLF5, NFE2L2, NR3C1, NR3C2, P2RY12, PDGFRA, PRSS1, PSMB9, RXFP1, TDP1, TMPRSS6, TOP2A, WDR5

Column: Supplementary_file_1.docx-13-target_1
Genes (24): ABCC1, ADORA2B, AHCY, C5AR1, CCR1, CNR1, CNR2, CTSD, DUSP3, GSK3A, ITK, KCNH2, KCNK9, NTSR2, PDE3A, PDGFRB, PIK3R1, PRKCA, PTGS1, PTGS2, S1PR2, S1PR5, SLC2A1, SLC9A1

Column: Supplementary_file_1.docx-13-target_2
Genes (24): ACACA, ALOX12, AURKB, CAPN1, CASP8, CBX4, CFTR, CHUK, CSNK2B, CYP3A4, FPR1, KDM1A, METAP2, NFKB1, NR1I2, PIK3CG, PTPN1, PTPN2, RORB, SCN2A, SERPINE1, SLC6A5, STAT3, TRIM24

Column: Supplementary_file_1.docx-13-target_3
Genes (22): ADAM10, APEX1, CACNA1B, CLK4, CYSLTR2, DPP8, DPP9, F13A1, FPR2, GGPS1, GLRA1, HSP90AB1, MMP8, NR2E3, NT5E, NTRK3, PSMB1, QRFPR, SCD, SCN3A, STAT1, TLR4

Column: Supplementary_file_1.docx-14-target
Genes (86): AAK1, ABCB1, ABCC1, ACACA, ACACB, ACVR1B, ACVRL1, ADAM10, ADAM17, ADORA1, ADORA2B, ADRB1, AHCY, AKR1B1, AKR1C1, AKR1C2, AKR1C3, AKT3, ALK, ALOX12, ALOX5, ANPEP, AOC3, APEX1, APH1A, APLNR, AR, ATG4B, AURKB, AVPR1B, AXL, BCHE, BCL6, BLM, BMP2K, BRDT, C5AR1, CA1, CA3, CACNA1B, CACNA1C, CACNA1H, CAMK2D, CAMKK2, CAPN1, CASP6, CASP8, CBX4, CCNE1, CCR1, CCR2, CDC25B, CDC25C, CDK1, CDK2, CDK4, CDK5, CDK7, CES1, CES2, CFTR, CHKA, CHRM1, CHRM4, CHRM5, CHRNB4, CHUK, CLK1, CLK2, CLK4, CNR1, CNR2, CPT2, CSNK2B, CTSB, CTSD, CTSK, CTSL, CXCR4, CYP2A6, CYP3A4, CYSLTR2, DCTPP1, DCUN1D1, DHFR, DHODH

Column: Supplementary_file_1.docx-14-target_1
Genes (86): DPP7, DPP8, DPP9, DRD1, DRD2, DRD3, DUSP3, DUT, EGLN1, EIF2AK1, ENPP1, EP300, EPHB2, EPHX1, ERAP1, ERAP2, ERN1, ESR1, ESR2, EZH2, F11, F13A1, F2, F7, FBP1, FCGRT, FER, FFAR4, FGR, FKBP1A, FLT1, FPR1, FPR2, GABRA1, GBA1, GBA2, GCK, GGPS1, GHSR, GLO1, GLRA1, GLS, GPBAR1, GPR17, GPR35, GPR55, GPR6, GRB2, GRIA2, GRIN1, GRK5, GSK3A, GSK3B, GSTP1, GUSB, HCAR2, HDAC1, HDAC10, HDAC11, HDAC2, HDAC4, HDAC5, HDAC7, HDAC8, HDAC9, HIF1A, HPGD, HRH3, HSD11B2, HSD17B10, HSP90AA1, HSP90AB1, HTR1A, HTR2A, HTR2C, HTR7, ICMT, IDH1, IDO1, IMPDH2, ITGB1, ITGB3, ITK, KAT6A, KCNA5, KCNH2

Column: Supplementary_file_1.docx-14-target_2
Genes (86): KCNK9, KDM1A, KDM4A, KDR, KEAP1, KIF11, KLF5, KLK7, LDHA, LDHB, LGALS3, LNPEP, LTA4H, MAOA, MAP2K2, MAP3K11, MAP3K14, MAP3K5, MAPK3, MAPKAPK2, MARK3, MARK4, MC4R, MC5R, MCHR1, MDM4, MELK, METAP2, MIF, MINK1, MME, MMP1, MMP2, MMP7, MMP8, MMP9, MTOR, NAMPT, NFE2L2, NFKB1, NLK, NOS2, NOS3, NOTUM, NOX1, NPC1, NQO2, NR1I2, NR2E3, NR3C1, NR3C2, NR4A1, NT5E, NTRK1, NTRK3, NTSR2, OPRD1, OPRK1, OPRM1, P2RX4, P2RX7, P2RY12, P2RY2, P2RY6, PAK4, PDE11A, PDE3A, PDE3B, PDE7A, PDGFRA, PDGFRB, PDPK1, PIK3CA, PIK3CB, PIK3CD, PIK3CG, PIK3R1, PIN1, PLA2G2A, PLAT, PLG, PPARA, PRCP, PRKACA, PRKCA, PRKCB

Column: Supplementary_file_1.docx-14-target_3
Genes (86): PRKCD, PRKCQ, PRKCZ, PROC, PRSS1, PSMB1, PSMB2, PSMB5, PSMB9, PTGER1, PTGER2, PTGS1, PTGS2, PTK2B, PTPN1, PTPN11, PTPN2, QRFPR, RAF1, RET, ROCK1, RORB, RORC, RPS6KA1, RPS6KA3, RPS6KA5, RPS6KA6, RXFP1, RXRB, S1PR2, S1PR3, S1PR4, S1PR5, SAE1, SCD, SCN2A, SCN3A, SCN4A, SERPINE1, SLC1A1, SLC1A2, SLC1A3, SLC2A1, SLC40A1, SLC6A3, SLC6A4, SLC6A5, SLC9A1, SOAT1, SPHK1, ST14, STAT1, STAT3, STING1, STK3, TACR2, TAOK1, TAOK3, TBK1, TBXA2R, TDO2, TDP1, TDP2, TERT, TFPI, TGFBR2, THRA, TLR4, TLR8, TMPRSS6, TNIK, TNK1, TOP1, TOP2A, TRIM24, TRPA1, TTR, TYRO3, UGT2B7, ULK3, USP7, VDR, WDR5, XDH, YES1, ZAP70
